Paper: PMC4744563
Gene lists read by software from the paper's tables and supplementary files (Rummagene). Names were converted to human gene symbols, whatever the organism studied; row order is not kept.

Column: v1.xml-Table_2-Gene
Genes (16): RAD54L, TET2, PALB2, BUB1B, FANCM, ESCO2, ATM, POLN, BRCA2, CDKN2A, MSH4, FANCG, POLQ, DNMT3A, FANCC, ASXL1
